Paper: PMC3401451
Gene lists read by software from the paper's tables and supplementary files (Rummagene). Names were converted to human gene symbols, whatever the organism studied; row order is not kept.

Column: supp_gks266_nar-00338-x-2012-File019.docx-0-Gene_Name_s
Caption: Supplementary Data
Genes (112): ABCB10, AFG3L2, ARL2, ATAD3A, ATP5MK, COA1, COQ8B, DAP3, DHODH, DNAJC11, ERAL1, FASTKD5, GUF1, HADHA, HADHB, IARS2, LETMD1, MALSU1, MCUB, METTL17, MGAT2, MGST3, MIMS1, MRPL1, MRPL11, MRPL12, MRPL13, MRPL14, MRPL15, MRPL16, MRPL17, MRPL18, MRPL2, MRPL20, MRPL21, MRPL22, MRPL23, MRPL24, MRPL27, MRPL28, MRPL3, MRPL32, MRPL33, MRPL34, MRPL35, MRPL38, MRPL39, MRPL4, MRPL40, MRPL41, MRPL42, MRPL43, MRPL44, MRPL45, MRPL46, MRPL47, MRPL48, MRPL49, MRPL50, MRPL51, MRPL53, MRPL55, MRPL57, MRPL58, MRPL9, MRPS10, MRPS11, MRPS12, MRPS14, MRPS15, MRPS16, MRPS17, MRPS18A, MRPS18B, MRPS18C, MRPS2, MRPS21, MRPS22, MRPS23, MRPS24, MRPS25, MRPS26, MRPS27, MRPS28, MRPS30, MRPS31, MRPS33, MRPS34, MRPS35, MRPS5, MRPS6, MRPS7, MRPS9, MTERF3, NDUFB10, NUBPL, PHB2, POLRMT, PRORP, PTCD3, RPUSD4, SETD9, SLC25A1, SLC25A11, SLC25A33, SLC25A5, SLC25A6, STARD9, TMEM126A, TMEM223, TRUB2, TUFM

Column: supp_gks266_nar-00338-x-2012-File016.xlsx-Sheet1-Table_S2-A_Components_of_the_28S_ribosomal_subunit_identified_via_affinity_purification
Caption: Supplementary Data
Genes (27): DAP3, KGD4, MRPS10, MRPS11, MRPS12, MRPS14, MRPS15, MRPS16, MRPS17, MRPS2, MRPS21, MRPS22, MRPS23, MRPS24, MRPS25, MRPS26, MRPS27, MRPS28, MRPS30, MRPS31, MRPS33, MRPS34, MRPS35, MRPS5, MRPS6, MRPS7, MRPS9

Column: supp_gks266_nar-00338-x-2012-File017.xlsx-Sheet1-Table_S2-B_Components_of_the_39S_ribosomal_subunit_identified_via_affinity_purifications
Caption: Supplementary Data
Genes (48): LACTB, MRPL1, MRPL10, MRPL11, MRPL12, MRPL13, MRPL14, MRPL15, MRPL16, MRPL17, MRPL18, MRPL19, MRPL2, MRPL20, MRPL21, MRPL22, MRPL23, MRPL24, MRPL27, MRPL28, MRPL3, MRPL30, MRPL32, MRPL33, MRPL34, MRPL35, MRPL36, MRPL37, MRPL38, MRPL39, MRPL4, MRPL40, MRPL41, MRPL42, MRPL43, MRPL44, MRPL45, MRPL46, MRPL47, MRPL48, MRPL49, MRPL50, MRPL51, MRPL52, MRPL53, MRPL54, MRPL55, MRPL9

Column: gks266.nxml--A_TFAM-Flag-StrepII
Caption: simplified the protein profile considerably (Supplementary Figure S1). The identified proteins are listed in **Table 1**  Proteins identified by MALDI–TOF–TOF mass spectrometry from five StrepII and FLAG tag tandem affinity purifications of TFAM or SSBP1, from DNA-enriched mitochondrial supernatants of HEK293T cells (see ‘Materials and Methods’ section)ATAD3ATFAMDHX30PTCD3PHB2LRP59CRIF1MRPS9, MRPS18B, MRPS26, MRPS30MRPL4, MRPL11, MRPL15, MRPL19, MRPL28, MRPL37, MRPL38, MRPL44Histones:H2A, H2B, H4
Genes (8): ATAD3A, CKAP4, DHX30, GADD45GIP1, PHB1, PTCD3, SSBP1, TUFM

Column: gks266.nxml--C_TFAM-Flag-StrepII
Genes (7): ATAD3A, CKAP4, DHX30, PHB2, PTCD3, SSBP1, TUFM

Column: gks266.nxml--D_SSBP1-Flag-StrepII
Genes (6): ATAD3A, DHX30, GADD45GIP1, PHB2, PTCD3, TFAM
